Paper: PMC4323863
Gene lists read by software from the paper's tables and supplementary files (Rummagene). Names were converted to human gene symbols, whatever the organism studied; row order is not kept.

Column: v1.xml-Table_3-Unnamed_0
Genes (5): CCL5 CXCL10 CCL20 IL6 IL10
